Paper: PMC9279636
Source: Rummagene, which extracts columns of genes from supplementary tables. Genes are given as human symbols even where the study used another organism, and not in the table's order.

Column: main.nxml--Group
Genes (12): ARF4 ARF6 CDC42 G3BP1 IQGAP1 RAB10 RAB27A RAB31 RAB35 RAC1 RAC2 RASA3

Column: mmc1.docx-0-Primer
Caption: Multimedia component 1
Genes (7): CARM1 CEBPB PRMT1 PRMT2 PRMT3 PRMT6 STAT1
